Paper: PMC9355232
Gene lists read by software from the paper's tables and supplementary files (Rummagene). Names were converted to human gene symbols, whatever the organism studied; row order is not kept.

Column: pone.0272531.s005.xlsx-readability_coherence_rating-Text; pone.0272531.s005.xlsx-Translation_difficulty_rating-Text; pone.0272531.s005.xlsx-TimeData-Text; pone.0272531.s005.xlsx-AFD_DATA_ST_TT-Text; pone.0272531.s005.xlsx-AFC_DATA_ST_TT-Text; and 1 more
Caption: Experiment data.(XLSX)  Click here for additional data file
Genes (5): CNDP2, EDN2, EDN1, EN2, EN1
